Paper: PMC9839235
Gene lists read by software from the paper's tables and supplementary files (Rummagene). Names were converted to human gene symbols, whatever the organism studied; row order is not kept.

Column: medi-102-e32623.nxml--Target
Caption: The 9**2**  Topology parameters of the top 10 key targets in the PPI networkIL6CASP3ESR1HIF1AHSP90AA1EGFRMYCCCND1PPARGFOS
Genes (10): CASP3, CCND1, EGFR, ESR1, FOS, HIF1A, HSP90AA1, IL6, MYC, PPARG
